Paper: PMC4160976
Gene lists read by software from the paper's tables and supplementary files (Rummagene). Names were converted to human gene symbols, whatever the organism studied; row order is not kept.

Column: expanim-63-215.pdf-2-Unnamed_0
Genes (14): AIRE CCL19 CCL25 CCR7 CCR9 CD3E FOXN1 FOXP3 HPRT1 IL2RG PSMB11 PTPRC RAG1 RAG2
